Source: Rummagene, which extracts columns of genes from supplementary tables. Genes are given as human symbols even where the study used another organism, and not in the table's order.

Genes (21): AHRR, ALPG, ATG16L2, CHMP6, GALC, GFI1, GNG7, KIAA1671, LRRC24, MGAT3, MYO1G, NFE2L3, PAQR9, PIM1, PTGER2, RARA, SERPINA6, SLC25A21, SPMIP7, TNFRSF8, TRIM71
Column: 41598_2024_54474_MOESM2_ESM.docx-11-Gene_Symbol

Paper: PMC10881465
